Paper: PMC10206047 (part 4 of 6)
Gene lists read by software from the paper's tables and supplementary files (Rummagene). Names were converted to human gene symbols, whatever the organism studied; row order is not kept.

Column: Table5.XLSX-GSE41271-blue
Caption: Click here for additional data file
Genes (1340): AADAT AAMP ABAT ABCA4 ABCC10 ABCC3 ABCD1 ABCG1 ABHD14B ABHD5 ABR ACAA1 ACAA2 ACADVL ACHE ACIN1 ACOT11 ACSS1 ACSS2 ACTA1 ACVR1B ADAM15 ADAM9 ADAMTS18 ADAMTS5 ADAMTS6 ADCK1 ADCY6 ADM2 ADPRH ADRA2B AGA AGTRAP AGXT AHDC1 AHI1 AHNAK AHR AIG1 AIP AK7 AKAP12 AKAP9 ALDH16A1 ALDH1A1 ALDH1L2 ALDH3B1 ALDH6A1 ALDOC ALG12 ALMS1 ALPK3 AMH AMIGO1 AMIGO2 AMOTL1 AMT ANK2 ANKFN1 ANKK1 ANKRD24 ANKRD27 ANKRD6 ANKS3 ANP32E ANXA3 AP1G2 AP1S3 AP3M2 APBB1 APBB3 APH1A APLP1 AQP6 ARHGAP23 ARHGAP28 ARHGAP29 ARHGEF17 ARHGEF19 ARID2 ARID3A ARL4A ARL4C ARL6IP1 ARMC9 ARMCX1 ARMCX4 ARMCX5 ART3 ASCC2 ASL ASPHD1 ATF1 ATG5 ATN1 ATP13A1 ATP13A5 ATP1B2 ATP6V0A1 ATP6V0B ATP6V1C2 ATP9A ATXN1 AXIN1 AZIN1 B3GALNT1 B3GALT2 B3GAT3 B3GNT3 B3GNT4 B4GALT6 BACE1 BACE2 BAIAP2L2 BAK1 BBOX1 BBS9 BCAM BCAS4 BCL2A1 BCL6 BCL7C BCL9 BCORL1 BDH2 BFSP2 BIN2 BIN3 BLMH BLTP2 BLVRA BMP1 BMP4 BMP6 BMPER BOLA1 BPGM BTAF1 BTBD1 BTBD3 BTC BTG3 C18orf21 C19orf18 C1QTNF6 C21orf91 C5orf34 C8orf48 C9orf72 CA10 CABIN1 CACNA1F CACNB3 CALML5 CAMK1D CAPN12 CARD10 CARD6 CARM1 CASP6 CASZ1 CAT CBX1 CBX6 CCDC121 CCDC22 CCDC28A CCDC40 CCDC57 CCDC85A CCDC9 CCL20 CCL28 CCND1 CCNG1 CCNG2 CCNJ CCPG1 CCT5 CCT6B CD164 CD46 CD5L CD99 CDC25B CDC42SE2 CDC5L CDH10 CDK10 CDK4 CDK5RAP3 CDKN1C CDON CDR2L CDS1 CDYL2 CECR2 CGN CHAC1 CHAC2 CHAD CHCHD2 CHCHD7 CHD6 CHD7 CHID1 CHKA CHMP4C CHORDC1 CHRDL2 CHST11 CHST12 CHST2 CHST3 CHURC1 CIB1 CILP2 CIT CIZ1 CLCNKA CLDN11 CLDN15 CLDN3 CLDND2 CLEC4D CLIC6 CLMN CLN3 CLPTM1 CLSPN CLSTN2 CLTB CLTC CNIH3 CNKSR1 CNOT2 CNOT8 CNTN4 CNTROB COL21A1 COL27A1 COL9A2 COLEC10 COLEC11 CORIN COTL1 COX7B CP CPA6 CPB1 CPE CPEB1 CPLX1 CPNE1 CPNE7 CPSF1 CRABP2 CREB3 CREBL2 CRH CRISPLD1 CRY1 CRYGS CSAD CSMD1 CSNK1G2 CST4 CSTF2T CUEDC1 CXCL1 CXCL3 CXCL5 CXXC1 CYP1A1 CYP24A1 CYP2E1 D2HGDH DAZL DBP DCXR DDB2 DDOST DDX3Y DDX49 DEK DGAT2 DGKH DHRS1 DHTKD1 DIP2C DIXDC1 DLD DLG5 DNAH1 DNAJC15 DNAJC18 DNASE1 DNHD1 DNPEP DOC2A DOC2B DOCK3 DPYD DR1 DRC4 DRD1 DRD4 DSCAML1 DTNB DTX2 DTX3 DUS3L DUSP23 DUSP8 DUSP9 DYNC1I1 DYNC2I1 DYRK1B DYRK3 E4F1 EAF1 EBF2 ECHDC2 ECM1 EDA EDIL3 EDN2 EEF2 EFNA2 EFS EGLN3 EGR3 EHD3 EIF1AY EIF1B EIF2AK3 ELAVL2 ELF3 ELOF1 ELOVL7 EMX2 ENC1 ENPEP EPB41L4A EPHA1 EPHA10 EPN1 EPOR EPS8L1 ERBB2 ERC1 ESCO2 ESM1 ETV3 EVC EVC2 EVI5L EVPL F11R F2RL2 F3 FABP7 FADS6 FAM111B FAM50A FANCF FARP2 FASN FAT3 FBXL15 FBXL19 FBXL7 FBXO36 FCAMR FCHSD1 FCRL6 FDX1 FDXR FGF10 FGF13 FGF20 FGFR2 FHOD1 FJX1 FLNA FLRT2 FLT4 FLYWCH1 FMNL2 FNBP4 FNDC4 FOSL1 FOSL2 FOXB1 FOXD2 FOXH1 FOXQ1 FOXRED1 FOXRED2 FRAS1 FREM1 FRK FRS3 FSIP1 FUNDC1 FUNDC2 G3BP1 GAA GABARAP GABARAPL2 GABBR1 GADD45GIP1 GALE GALK1 GALNT1 GALNT14 GALNT6 GAN GAST GBP3 GCLC GCM1 GCNT1 GCNT2 GDF11 GDF9 GIP GIPR GKAP1 GLI3 GLI4 GLRA3 GLT1D1 GLUD2 GMNN GNA11 GNAI1 GNAI3 GNAZ GNB1L GNB2 GNPNAT1 GNRH1 GOLGA4 GOLGA8A GOLGA8B GOLGB1 GOLT1B GPR137 GPR143 GPR176 GPR22 GPR25 GPSM1 GPX7 GRAMD1C GRB10 GRHPR GRIA1 GRIPAP1 GSK3A GSTCD GSTM2 GSTO2 GTF2H4 GUCA1B GYG1 GYS1 H6PD HADHB HAS3 HAT1 HCN2 HDAC10 HDAC9 HDDC2 HEBP1 HELB HEMK1 HGS HIC2 HIGD1A HIVEP2 HK2 HKDC1 HMGN2 HMGN3 HOMER1 HOXA11 HOXB9 HOXC12 HOXD13 HOXD8 HPS1 HPSE HPX HRC HS3ST6 HSD11B1L HSD3B7 HSPA1A HSPE1 HTR2B HYAL2 HYI ICA1 ICAM1 IDH3G IDI1 IDS IFIT3 IFRD1 IFT88 IGFALS IGSF9B IKBKE IL12A IL1RAP IL1RAPL1 IL20RA IL31RA INPP4B INPPL1 INSR INTS1 IQCE IQSEC2 IRX1 IRX4 IRX6 ISCA1 ISL1 ISL2 ISOC1 ISOC2 ISYNA1 ITGA3 ITGAE ITGB3BP ITGB4 ITGB6 ITGBL1 ITPKA ITPKB ITPR3 JAK3 KBTBD7 KCND1 KCND2 KCNJ1 KCNK13 KCNQ3 KCNQ5 KCNS1 KCNS3 KCTD13 KCTD18 KERA KIAA1586 KIF12 KIF13B KIF6 KLF11 KLHDC1 KLHL24 KLHL9 KPNA2 KPNA3 KRT7 KRTAP5-8 KRTCAP2 L3MBTL3 LAD1 LAMA5 LARP6 LBP LCN12 LDAF1 LDHB LDLRAD3 LDLRAP1 LEAP2 LENG1 LENG8 LFNG LGI4 LIF LIFR LIN7A LINGO4 LIPK LLGL1 LLGL2 LMNA LMTK3 LPIN3 LRFN3 LRP10 LRRC1 LRRC14 LRRC34 LRRC52 LRRC55 LRRC56 LRRC57 LRRC59 LSM10 LSM2 LSM5 LTAP1 LTBP3 LTBP4 LUC7L LY6G6C LY75 LYPD1 LYST LZTS2 MAGI1 MAMDC4 MAN1A2 MAN2C1 MAP2K6 MAP3K13 MAP4K2 MAPDA MAPK15 MAPK3 MAPK8IP3 MAPKAPK3 MAPKBP1 MAST2 MBD6 MBNL1 MCAM MCTS1 ME1 MED18 MED25 MED9 MEP1A MET MGAM MGAT3 MGRN1 MIB1 MIB2 MIF4GD MINK1 MINPP1 MIPOL1 MITF MKNK2 MKS1 MLLT11 MLXIPL MMAA MMD MMP1 MMP15 MMP16 MMRN2 MPHOSPH6 MPP3 MPPED2 MRC2 MRPL1 MRPL13 MRPL15 MRPL48 MRPS18B MSH2 MSN MST1 MST1R MT1F MT1G MT1H MTG1 MTHFR MTMR11 MTTP MUC5B MXD3 MYBPH MYBPHL MYC MYEF2 MYH3 MYH9 MYO1A MYO1C MYO1E MYO3A NAGS NANOS1 NANS NAPA NAPB NARF NAV2 NBEA NCK1 NCOR2 NDE1 NDP NDUFS2 NDUFS7 NEBL NEIL1 NF1 NFAM1 NFE2 NFIC NFKBIZ NGB NGFR NIPA1 NIPSNAP3A NISCH NKX3-1 NLGN2 NLGN4Y NLRP1 NMD3 NME4 NME7 NMI NOAZFP NOD1 NOL10 NOL12 NOL9 NOS1AP NOVA2 NPEPL1 NPR1 NR1H2 NR3C1 NRBP2 NRCAM NRIP1 NRN1 NRXN3 NSUN6 NT5C NT5DC2 NT5E NTNG2 NTS NUCB1 NUCB2 NUDCD2 NUDT15 NUDT8 NUP210L NUP54 NXPH3 OBP2A OBSCN OGFR OPRD1 OR2B6 ORMDL2 OSBPL2 OSBPL7 OTUD1 OTUD6B OXT P2RY1 P4HA1 PABPC1 PABPC3 PADI2 PAK1IP1 PAPPA PAQR6 PARD3 PARD6A PARP11 PARP3 PARP6 PARP9 PARS2 PASD1 PCDHB10 PCDHB15 PCDHGA4 PCGF5 PCP2 PCTP PDE4A PDGFD PES1 PFDN2 PFDN4 PFKL PGBD5 PGLYRP4 PGPEP1 PHLDA2 PHLDB1 PHLDB3 PI15 PIGM PIGQ PIK3C3 PILRB PINK1 PIP5K1C PIP5KL1 PITPNM1 PIWIL3 PKD1 PKIA PKIG PLA2G4A PLA2G6 PLAC8L1 PLCB1 PLCD1 PLCL1 PLCXD1 PLD5 PLEKHA7 PLEKHF2 PLEKHG1 PLEKHG2 PLEKHG4 PLG PLK2 PLK3 PLOD2 PLOD3 PLXNA3 PLXNB2 PLXNB3 PMAIP1 PMM2 PMS1 PNMA3 PNPLA2 PNPLA4 POF1B POLG2 POLR2J3 POLR2K POLR3F POLRMT PON3 POU6F2 PPAN PPIA PPIB PPOX PPP1R13B PPP1R13L PPP1R1B PPP1R3E PPP1R3F PPP1R3G PPP2CB PPP2R2A PPP2R3C PPP2R5B PRELID2 PRG2 PRKAR1A PRKCD PRKCZ PRKD3 PRKDC PRKRIP1 PRMT6 PRODH PROM2 PRSS22 PRSS27 PRSS33 PRSS8 PRTFDC1 PSD4 PSKH1 PSMA3 PSMA7 PSMD14 PSPC1 PTGES3 PTGFR PTGFRN PTGR3 PTK6 PTMA PTN PTOV1 PTP4A1 PTP4A3 PTPN12 PTPN23 PTPRJ PTTG2 PTX3 PYGB PYGL QKI QRICH2 QRSL1 QTGAL RAB18 RAB24 RAB42 RAB6A RABEP2 RAD21 RAI14 RANBP17 RANBP6 RAPGEF4 RASAL1 RASAL2 RASEF RASGEF1B RASGEF1C RASSF7 RAVER1 RBBP9 RBM33 RBM6 RBM7 RBP4 RDH13 RDH16 RECQL REL REN RER1 RFK RHBDD2 RHBDF1 RHEBL1 RHOB RHOT2 RHOV RICTOR RIF1 RLIG1 RLN1 RLN2 RND3 RNF122 RNF169 RNF24 RNF43 ROBO1 ROCK1 RPA4 RPIA RPL14 RPL23 RPL23A RPLP1 RPN2 RPP25 RPS18 RPS28 RPS4Y1 RPS4Y2 RPS6KA5 RPS6KL1 RPUSD1 RRM2B RSBN1L RTN4RL1 RUSC1 RXRA S100A13 S100G SACK1E SACS SALL4 SAP30 SARM1 SAT2 SATB1 SAV1 SBF1 SBK1 SCAMP2 SCCPDH SCHIP1 SCN1A SCRIB SCT SCUBE1 SCUBE3 SDC1 SDC2 SDHD SEC24A SEC24D SECTM1 SEL1L SEMA3D SEMA4A SEMA4B SEPHS2 SERPINF2 SERPINI1 SET SETD1A SEZ6L2 SF3B4 SFN SFRP1 SGSH SH2B1 SH2D2A SH2D4A SH3GLB2 SH3RF2 SH3TC1 SH3YL1 SIAE SIL1 SIN3B SIRT2 SKAP2 SKIC2 SKIL SLAMF9 SLBP SLC12A9 SLC13A2 SLC16A13 SLC16A14 SLC16A8 SLC16A9 SLC18A2 SLC1A2 SLC1A7 SLC20A1 SLC23A2 SLC23A3 SLC24A1 SLC24A3 SLC25A13 SLC25A23 SLC25A34 SLC25A42 SLC26A2 SLC27A6 SLC28A3 SLC2A10 SLC2A14 SLC2A4RG SLC2A8 SLC33A1 SLC36A1 SLC37A4 SLC38A12 SLC39A7 SLC45A3 SLC67A1 SLC6A9 SLC7A10 SLC7A8 SLC9A1 SLC9A5 SLCO4A1 SLITRK2 SLITRK4 SLITRK5 SMAD1 SMAD3 SMAD7 SMAD9 SMARCA1 SMARCA4 SMPDL3A SMPX SMYD3 SNAPC2 SNAPC4 SNED1 SNRPA SNRPD1 SNX12 SNX21 SNX7 SOAT1 SOCS6 SOX14 SOX4 SPATA20 SPATS2 SPECC1 SPHK2 SPIRE1 SPPL2B SPRY4 SPTBN5 SRGAP3 SRRM2 SSBP3 SSH3 SSX2IP ST3GAL3 ST6GALNAC5 STARD4 STEAP3 STK38L STRAP STX16 STX19 STX1A STX8 SUB1 SULT1A2 SUMF2 SUMO2 SUPT5H SVIL SYNGAP1 SYNGR1 SYNGR3 SYNPO SYT12 SYT16 SYT8 SYVN1 TACC2 TAF1C TAPBP TATDN1 TBC1D10A TBC1D14 TBC1D17 TBC1D24 TBC1D8 TBX21 TBX6 TCF3 TCF7L2 TCP1 TCP11 TDRD3 TEAD2 TERT TFAP2E TFEB TFRC TG THAP10 THEM5 THRB THUMPD3 TICAM1 TIMM9 TJP3 TLE1 TLE2 TLE3 TLN2 TM9SF2 TMC7 TMCC3 TMCO6 TMED7 TMEM117 TMEM14B TMEM176B TMEM33 TMEM45A TMEM50B TMEM63A TMEM79 TMEM80 TMEM86B TMEM87B TMLHE TMSB4Y TMT1A TMT1B TNFRSF10B TNFRSF1A TNFRSF25 TNFSF11 TNNC2 TOLLIP TOM1L2 TPCN1 TPM4 TPTE TRAM1L1 TRAPPC1 TRERF1 TRIM25 TRIM52 TRIM63 TRIM65 TRIO TRIOBP TRPM4 TRPM5 TRPM6 TRPM8 TRPS1 TSEN54 TSLIG3C TSPAN12 TSPAN13 TSPAN14 TSPAN15 TSPAN2 TSPAN8 TSPYL2 TTC14 TTC17 TTLL6 TUBGCP6 TWIST1 TXN2 TXNDC9 TXNL1 TYRO3 UBA2 UBAP2L UCN ULK1 ULK2 ULK3 UNC5A UNC5CL UNC93A UQCRC2 USP11 USP18 USP2 USP36 USP6 USP9Y UTRN UTY VAMP2 VAMP8 VASP VDR VEGFA VLDLR VPS37B VSIG8 VWA1 VWA2 WDR19 WDR27 WDR6 WDR81 WFDC10B WFDC2 WNT3 WNT7B WWTR1 XPNPEP2 XYLB YBX2 YEATS4 YIPF2 YKT6 ZBTB17 ZBTB40 ZC3H12A ZC3H15 ZC3H3 ZC3H8 ZDHHC1 ZDHHC11 ZDHHC15 ZDHHC23 ZDHHC7 ZDHHC8 ZFP36L1 ZFPM1 ZFY ZFYVE19 ZFYVE28 ZHX1 ZMAT1 ZNF117 ZNF121 ZNF214 ZNF219 ZNF222 ZNF224 ZNF226 ZNF229 ZNF233 ZNF251 ZNF254 ZNF281 ZNF304 ZNF337 ZNF33A ZNF34 ZNF354A ZNF383 ZNF43 ZNF444 ZNF462 ZNF467 ZNF469 ZNF484 ZNF485 ZNF501 ZNF511 ZNF514 ZNF516 ZNF543 ZNF552 ZNF560 ZNF570 ZNF573 ZNF585B ZNF598 ZNF608 ZNF609 ZNF610 ZNF649 ZNF667 ZNF681 ZNF684 ZNF692 ZNF701 ZNF707 ZNF749 ZNF76 ZNF805 ZNF85 ZNF90 ZNRF2 ZSCAN4

Column: Table5.XLSX-GSE41271-brown; Table5.XLSX-Intersection_of_the_three_modul-GSE41271_Brown
Caption: Click here for additional data file
Genes (1904): AACS ABCA1 ABCA5 ABCB1 ABCB4 ABHD1 ABHD6 ABI3 ABLIM2 ABO ACACA ACMSD ACP5 ACRBP ACTB ACVR2A ACVRL1 ADA ADAM19 ADAM28 ADAM7 ADAM8 ADAMDEC1 ADCY1 ADCY3 ADD3 ADH5 ADPRHL1 ADRA1D AGRP AGTPBP1 AIF1 AIM2 AKNA AKR1B1 AKR1C1 AKT1S1 ALDH1A3 ALDH3A2 ALDH4A1 ALDH7A1 ALG9 ALK ALKBH4 ALOX12B ALOX5 ALOX5AP AMPD1 AMPH ANGPTL4 ANK1 ANKDD1A ANKH ANKRD13B ANKRD22 ANKRD39 ANKRD9 ANPEP ANTXR2 ANXA5 ANXA9 AOAH AP1B1 AP1M2 AP1S2 AP3B2 AP4M1 APBB1IP APOB APOBEC2 APOBEC3A APOBEC3C APOBEC3F APOBEC3G APOC1 APOC2 APOE APOH APOL1 APOL3 AQP3 AQP7 AQP9 ARC ARG2 ARHGAP15 ARHGAP20 ARHGAP25 ARHGAP30 ARHGAP4 ARHGAP9 ARHGDIB ARHGEF18 ARHGEF6 ARID5A ARMC5 ARRB2 ARRDC1 ARRDC5 ARSB ASB16 ASGR1 ASH1L ASPHD2 ASPSCR1 ASTN2 ATF5 ATF7 ATM ATP11A ATP2A3 ATP6V0A4 ATP6V0C ATP6V0D2 ATP6V1B1 ATP7B ATP8B1 ATP8B4 AXL B2M B3GAT1 B4GALNT3 B4GALNT4 B4GALT2 B4GALT3 BAIAP2 BAIAP3 BANK1 BARX1 BASP1 BATF BATF2 BBC3 BCAT1 BCL11B BCL2 BCL2L10 BCL3 BDNF BFSP1 BHMT BHMT2 BIRC3 BIRC7 BLK BMP2K BMP8A BNIP3 BPHL BRDT BRSK2 BST1 BST2 BTBD6 BTK BTLA BTN2A2 BTN3A1 BTN3A2 BTN3A3 C14orf119 C16orf54 C1QA C1QB C1QC C1QL1 C1QL2 C1R C1S C1orf162 C1orf54 C1orf74 C2 C3AR1 C3orf18 C5AR1 C6orf52 CA3 CA6 CA8 CAB39L CABLES1 CABLES2 CABP7 CACNA2D1 CACNG4 CAMK1 CAMK1G CAMP CAMTA2 CAND2 CAPG CAPN14 CAPZA3 CARD8 CARD9 CASP1 CASP10 CASP5 CASP9 CATSPER1 CBLN1 CC2D1A CCDC24 CCDC68 CCHCR1 CCL11 CCL18 CCL19 CCL2 CCL21 CCL24 CCL25 CCL3 CCL5 CCL7 CCL8 CCM2 CCND2 CCNL2 CCR1 CCR5 CCR6 CCR7 CD14 CD160 CD163 CD180 CD19 CD1D CD2 CD200 CD209 CD22 CD226 CD244 CD247 CD274 CD28 CD300A CD300C CD300LF CD33 CD37 CD38 CD3D CD3E CD3G CD4 CD40 CD40LG CD44 CD48 CD52 CD53 CD6 CD63 CD68 CD69 CD7 CD72 CD74 CD79A CD79B CD80 CD83 CD84 CD86 CD8A CD96 CDC42BPG CDC50B CDH15 CDH16 CDH26 CDH4 CDK2AP2 CDKN1A CEBPA CEL CELSR2 CEP70 CETP CFD CFDP1 CFHR3 CHD1L CHDH CHI3L2 CHL1 CHN2 CHODL CHRD CHRM1 CHRM3 CHRNA1 CHRNA5 CHRNA9 CHST10 CIITA CIROZ CKB CLCN2 CLCNKB CLDN6 CLDN7 CLEC10A CLEC12A CLEC2B CLEC2D CLEC4A CLEC4G CLEC5A CLEC7A CLGN CLIC2 CLK1 CLUL1 CLYBL CMKLR1 CMTM2 CMTM3 CMTM4 CMTM7 CMTM8 CMYA5 CNDP1 CNFN CNGA1 CNGA3 CNTN1 COL11A2 COL24A1 COL25A1 COL2A1 COL8A1 CORO1A CORO1C CORO2A COXFA4L3 CPLX2 CPNE4 CPNE5 CPS1 CPSF6 CPVL CR1 CR2 CRAT CRB3 CREB3L4 CREB5 CRELD1 CRLF1 CRTC1 CRYBB1 CRYBB2 CRYM CRYZ CSF1 CSF1R CSF2 CSF2RA CSF2RB CSF3R CSK CSN1S1 CST3 CST7 CSTL1 CTF1 CTLA4 CTNNBIP1 CTNND2 CTSB CTSC CTSS CTSW CUL7 CXCL10 CXCL11 CXCL13 CXCL6 CXCL9 CXCR3 CXCR4 CXCR6 CXXC4 CYBA CYBB CYP1B1 CYP26B1 CYP27B1 CYP2C8 CYSLTR1 CYSLTR2 DAB2 DACH2 DACT2 DAPK1 DBF4 DBH DBNDD1 DDIT4 DDN DDR1 DDX43 DEF6 DEFB126 DENND1C DENND2D DERL3 DGKA DHCR7 DHRS9 DHRSX DHX32 DIO3 DIRAS1 DISP2 DKK2 DKK4 DKKL1 DLEU7 DLG3 DLGAP1 DLK1 DLX3 DLX6 DMGDH DMRT2 DMXL2 DNAJC12 DNAJC5 DNAJC5B DNAL4 DNASE2 DNASE2B DNER DOCK10 DOCK11 DOCK2 DOCK5 DOCK8 DOK2 DOK3 DPEP1 DPEP2 DPEP3 DPM2 DPP10 DPPA4 DPT DPYS DPYSL4 DSCAM DSTN DTX1 DTX4 DUSP2 DUSP4 DUSP5 DVL1 DYRK2 DYSF EAF2 EBI3 ECE1 ECEL1 ECHS1 EDA2R EEF1A2 EFHD2 EFNA1 EFNA4 EGFL7 EIF2S2 ELF4 ELL3 ELMO1 ELMO3 EMILIN2 EML4 EMP3 EN1 EN2 ENAM ENO3 ENTPD1 ENTPD2 ENTPD3 ENTPD6 EOMES EPB41L1 EPB41L2 EPB41L3 EPB41L4B EPHB1 EPHB3 EPHB6 EPHX1 EPSTI1 ERBB3 ERG ERN1 ESPN ESR1 ESRRA ETNK2 ETS1 ETV4 EVI2A EVI2B EVL F12 F13A1 FABP3 FAM20A FAM20C FAM24B FAM53A FAM78A FAM81A FAM89A FANCE FARP1 FAS FASLG FASTK FBXL16 FBXL2 FBXL20 FBXO16 FBXO2 FBXO46 FBXO6 FBXW5 FCER1G FCER2 FCGR1A FCGR2A FCGR2B FCGR3B FCHO1 FCN1 FCRL2 FCRL3 FCRL4 FCRL5 FGA FGD1 FGD2 FGD3 FGF12 FGF19 FGF9 FGFR3 FGL1 FGL2 FGR FHIT FIGN FKBP10 FKBP11 FLAD1 FLG FLI1 FLNB FLT3 FLT3LG FMNL1 FMNL3 FMO4 FN3K FNBP1 FNDC5 FOLR2 FOXP2 FOXP4 FPR1 FRMD3 FRMD4B FRS2 FSCN2 FSIP2 FSTL4 FSTL5 FTH1 FTL FURIN FUT1 FUT9 FXYD4 FXYD5 FYN FZD5 FZD9 G0S2 GAB2 GAB3 GABRA3 GABRB1 GABRB3 GABRQ GADD45A GALM GALNT2 GALNT5 GALNT7 GAMT GAS2L1 GAS7 GATA3 GATM GBGT1 GBP1 GBP2 GBP4 GBP5 GCAT GCHFR GDPD2 GFI1 GFPT2 GFRA1 GFRA3 GFUS GIMAP1 GIMAP2 GIMAP4 GIMAP6 GIMAP7 GIMAP8 GIPC1 GIPC2 GJA5 GJB1 GK GLA GLI1 GLIPR1 GLIS2 GLRX GLS2 GLUL GM2A GMFG GMIP GNA12 GNA15 GNAI2 GNB4 GNG2 GNGT1 GNGT2 GNLY GOLT1A GOT1 GPA33 GPAA1 GPC1 GPNMB GPR132 GPR137B GPR157 GPR158 GPR174 GPR18 GPR27 GPR3 GPR34 GPR37L1 GPR39 GPR65 GPR68 GPR82 GPR84 GPRC5C GPSM3 GPT GPT2 GPX1 GRB7 GREB1 GREM2 GRHL1 GRHL2 GRIA2 GRIK2 GRIK5 GRIN3A GRIP1 GRK6 GRM4 GRN GRTP1 GSC GSTK1 GSTO1 GSTP1 GSTZ1 GTF2I GTF2IRD1 GUCY2D GYG2 GYPC GZMA GZMB GZMH GZMK GZMM HAL HAMP HAND2 HAPLN3 HAS2 HAVCR2 HBD HCK HCLS1 HCST HDAC11 HDHD3 HERC5 HES5 HEXIM2 HEY1 HHAT HHEX HK3 HLA-B HLA-C HLA-DMA HLA-DMB HLA-DOA HLA-DOB HLA-DPA1 HLA-DPB1 HLA-DQA1 HLA-DQB1 HLA-DRA HLA-DRB1 HLA-DRB5 HLA-E HLA-F HLA-G HMGA2 HMGB3 HMGCLL1 HMOX1 HNMT HOMER2 HOOK1 HOOK2 HOXD10 HOXD11 HOXD4 HPCAL4 HPD HS1BP3 HS3ST2 HSD11B1 HSD11B2 HSD17B1 HSD17B13 HSF2BP HSH2D HSPA4L HTR1B HTRA4 HUWE1 HYAL3 HYOU1 ICAM3 ICOS ID1 ID2 IFI16 IFI27 IFI30 IFI35 IFI44 IFI44L IFIH1 IFIT1 IFIT2 IFITM1 IFITM2 IFITM3 IFNG IFNGR1 IFT81 IGFBP2 IGLL1 IGSF21 IGSF3 IGSF6 IGSF8 IGSF9 IKZF3 IL10RA IL12RB1 IL15 IL15RA IL16 IL17RB IL17RE IL18R1 IL18RAP IL1B IL1RN IL21R IL22RA2 IL27RA IL2RA IL2RB IL2RG IL32 IL36R IL3RA IL4I1 IL6 IL7 IL7R INHA INPP5D INSL3 INSL4 INTU IPO4 IQGAP2 IRAK2 IRAK3 IRF1 IRF2BP1 IRF4 IRF5 IRF6 IRF8 ISG20 ITGA1 ITGA2B ITGA4 ITGA5 ITGAD ITGAL ITGAM ITGAX ITGB2 ITGB7 ITK ITPA ITPR2 JAG2 JAK2 JAKMIP2 JMJD4 JPH3 JSRP1 JUP KBTBD8 KCNA3 KCNAB2 KCNC3 KCNE4 KCNF1 KCNH2 KCNJ12 KCNJ13 KCNJ2 KCNJ5 KCNJ8 KCNK12 KCNK2 KCNK6 KCNMA1 KCNN3 KCNQ2 KCNS2 KCTD1 KCTD17 KCTD5 KCTD8 KDR KHDRBS3 KIAA0040 KIAA0753 KIAA1549 KIF1A KIF21B KIF25 KIR3DL2 KIRREL2 KISS1 KLC2 KLF12 KLF13 KLF7 KLHL4 KLHL6 KLK14 KLRB1 KLRC3 KLRD1 KLRF1 KLRG1 KLRG2 KMO KRT1 KRT23 KRT24 KRT40 KRT8 KRTAP5-9 KRTCAP3 KSR1 KYNU L2HGDH L3MBTL4 LACTB LAG3 LAIR1 LAIR2 LAP3 LAPTM5 LAT2 LAX1 LAYN LBH LBX2 LCK LCP1 LCP2 LDHC LEF1 LENG9 LETM1 LGALS1 LGALS2 LGALS3 LGMN LGR6 LHCGR LHFPL2 LHFPL5 LIAS LILRA2 LILRA5 LILRB2 LILRB3 LILRB4 LILRB5 LIMD2 LIME1 LIPA LITAF LIX1 LNX1 LONRF2 LOXL3 LPIN1 LPIN2 LPXN LRBA LRP1 LRRC20 LRRC25 LRRC45 LRRC58 LRRC8C LRRK1 LRRTM1 LSM14B LSP1 LSR LSS LST1 LTA LTB LTBP1 LTK LY86 LY9 LY96 LYL1 LYN LYSMD1 LYSMD2 LYZ MAF MAFB MAFF MAGEE1 MAGEE2 MAL MAN2B1 MANEAL MAP1LC3A MAP3K1 MAP3K8 MAP3K9 MAP4K1 MAP7D2 MAPK4 MAPK8IP1 MAPT MARCO MARK1 MARVELD2 MARVELD3 MAST1 MAST3 MATCAP2 MATK MBOAT1 MCF2 MCL1 MCOLN1 MCOLN2 MDFIC MDN1 MEFV MEI1 MEIS2 MEOX2 MERTK MESP1 METRNL MFAP3L MFNG MFSD1 MGAT1 MGAT4A MGAT5 MIA3 MICB MID2 MISO1 MIXL1 MLF2 MLKL MME MMP12 MMP19 MMP25 MMP7 MMP9 MNDA MPEG1 MPP1 MPP2 MPST MRC1 MRPL23 MRPL41 MRPS18A MRPS21 MRPS26 MS4A1 MS4A4A MS4A6A MS4A6E MS4A7 MSC MSI1 MSI2 MSR1 MT1A MT1M MT2A MTHFD2L MTNR1A MUC2 MVK MYADM MYBPC2 MYD88 MYH14 MYO1F MYO1G MYO5A MYO5B MYT1 N4BP3 NAALADL1 NANOS3 NAV3 NBEAL1 NCAM1 NCF1 NCF2 NCF4 NCKIPSD NCR3 NELL1 NELL2 NENF NEO1 NFATC1 NFATC4 NFE2L3 NFKBIE NFKBIL1 NHSL3 NINJ1 NKD1 NKG7 NLE1 NLGN4X NLRP3 NMNAT2 NMT2 NNMT NOG NOL3 NOTCH2 NOTUM NOVA1 NPAS1 NPAS3 NPC1 NPDC1 NPL NPTXR NR0B1 NR2F6 NRP1 NRP2 NRTN NT5M NTAN1 NTHL1 NTN4 NUDT14 NUDT16L1 NUDT17 NUDT18 NUMBL NXPH4 OAF OAS1 OAS2 OAS3 OASL OBSL1 OCLN ODC1 OGDHL OGFRL1 OLFML3 OLIG1 OLR1 OPHN1 OPTN OR51E2 OR5P2 OSBP2 OSBPL1A OSBPL3 OSBPL8 OSCAR OSM OTUB2 OTUD3 OTUD5 OVCH2 OVOL1 OVOL2 OXSM P2RX1 P2RX7 P2RY10 P2RY13 P2RY14 P2RY8 P4HB PACSIN1 PACSIN3 PADI4 PAEP PAG1 PAK4 PAK6 PANK3 PAPLN PAQR7 PAQR8 PARP15 PARP2 PARP4 PARVG PASK PAX8 PC PCBP4 PCDH1 PCDH10 PCDH19 PCDH7 PCDH9 PCDHA12 PCDHB13 PCDHB5 PCDHB8 PCDHGA2 PCDHGB1 PCDHGB5 PCGF2 PCOLCE2 PCSK1N PCSK2 PDCD1 PDCD1LG2 PDE3A PDE3B PDE4B PDE7A PDIA2 PDLIM2 PDPN PDZRN3 PELI3 PEMT PEX11A PEX6 PF4 PFAS PFKFB2 PFKFB3 PHACTR1 PHACTR3 PHKA1 PHOX2B PHYHIP PIAS3 PIGZ PIK3AP1 PIK3C2G PIK3CD PIK3CG PIK3R5 PILRA PIM1 PIM2 PIM3 PIP5K1A PITPNM2 PKD2L1 PKHD1L1 PLA1A PLA2G2A PLA2G4C PLA2G7 PLAC8 PLAG1 PLAGL1 PLAT PLAU PLAUR PLCG2 PLCH1 PLCL2 PLCXD3 PLEK PLEKHA2 PLEKHA6 PLEKHB1 PLEKHF1 PLEKHG5 PLEKHG6 PLEKHO1 PLP1 PLTP PLXNA2 PLXNC1 PMCH PMFBP1 PNMT PNOC PNRC1 PODXL2 POLD2 POLR3GL POLR3H POMC POP7 POPDC2 POPDC3 POU2AF1 POU2F2 PPARG PPARGC1A PPARGC1B PPFIA3 PPL PPM1K PPM1M PPP1R14D PPP1R16A PPP1R16B PPP1R3B PPP4R1 PPT1 PRAF2 PRAM1 PRDM1 PREX1 PRF1 PRKCH PRKG2 PRKX PRMT8 PROCR PROK2 PRPH PRR7 PRRG2 PRRT3 PRSS21 PRUNE2 PSAP PSD PSD3 PSMB10 PSMB8 PSMB9 PSME2 PSORS1C1 PSTPIP1 PSTPIP2 PTAFR PTCRA PTGDR PTGDS PTGER4 PTGES PTGS1 PTK2 PTPN1 PTPN14 PTPN22 PTPN3 PTPN7 PTPRC PTPRCAP PTPRF PTPRO PVALB PXK PYCARD PYCR1 PYHIN1 RAB15 RAB20 RAB25 RAB26 RAB30 RAB32 RAB33A RAB37 RAB39B RAB3IP RAB40B RAB8B RAC2 RAI1 RANBP3L RAPGEFL1 RARRES1 RARRES2 RASA3 RASD1 RASGRP1 RASGRP2 RASGRP3 RASL10B RASSF2 RASSF4 RASSF5 RBM11 RBM38 RBP5 RCN1 RCSD1 REEP2 RELB RENBP RETN RFNG RGL1 RGL3 RGS1 RGS10 RGS16 RGS18 RGS19 RGS9BP RHBDD3 RHBDF2 RHBDL1 RHCE RHOG RIBC1 RIMS2 RIN3 RIPK2 RIPK3 RIPK4 RLN3 RNASE3 RNASE6 RND2 RNF125 RNF130 RNF152 RNF32 ROR1 RORB RPAP1 RPH3AL RPRM RPS27L RRAS RS1 RSAD2 RSPO3 RSPO4 RTKN RTN1 RTP4 RUNX3 S100A12 S100A3 S100A4 S100A8 S100A9 SACK1F SAMD1 SAMD12 SAMD13 SAMD3 SAMD9 SAMD9L SAMHD1 SAMSN1 SARDH SAXO6 SCAMP3 SCARF1 SCIN SCML4 SCN4A SCN8A SCNN1G SCRN1 SDCBP SDHC SDS SDSL SEC14L1 SEC14L3 SELE SELL SELPLG SERGEF SERPINB1 SERPINB9 SERPINE1 SERPING1 SFXN3 SGCG SGK2 SH2D1A SH2D1B SH2D3A SH2D3C SH3BGR SH3BGRL SH3BGRL3 SH3BP1 SH3KBP1 SHARPIN SHB SHC4 SHKBP1 SIDT1 SIGLEC10 SIGLEC5 SIGLEC7 SIGLEC8 SIGLEC9 SIRPB1 SIRPG SIX1 SIX2 SIX4 SKAP1 SLA SLA2 SLAMF1 SLAMF6 SLAMF7 SLAMF8 SLC10A4 SLC11A1 SLC14A2 SLC15A3 SLC16A6 SLC17A7 SLC1A3 SLC1A5 SLC25A10 SLC25A18 SLC25A19 SLC25A27 SLC25A45 SLC26A4 SLC29A2 SLC29A3 SLC29A4 SLC2A13 SLC2A3 SLC2A5 SLC2A6 SLC2A9 SLC31A2 SLC33A2 SLC35F3 SLC37A2 SLC38A4 SLC39A4 SLC40A1 SLC43A2 SLC44A5 SLC45A1 SLC4A2 SLC4A3 SLC4A7 SLC6A12 SLC6A14 SLC7A2 SLC7A4 SLC7A6 SLC7A7 SLC8A2 SLC9A3 SLC9A9 SLCO2B1 SLFN11 SLITRK6 SLN SMG5 SMOC1 SMUG1 SNAI3 SNPH SNTA1 SNX10 SNX22 SNX8 SOCS1 SOD2 SORBS3 SOX11 SOX12 SOX13 SOX3 SP140 SP8 SPAG1 SPI1 SPIB SPIN3 SPINK6 SPIRE2 SPOCK2 SPOCK3 SPP1 SPP2 SPR SPSB2 SRGN SSNA1 SSX1 ST14 ST3GAL1 ST3GAL2 ST3GAL6 ST6GAL1 ST8SIA1 ST8SIA4 STAB2 STAC STAC3 STAG3 STAMBPL1 STAP2 STARD10 STARD5 STAT1 STAT4 STAT5A STEAP2 STIP1 STK10 STK17B STK31 STK32C STK35 STK4 STX11 STX2 STXBP1 STXBP2 STXBP4 STYK1 SUCNR1 SULT2A1 SULT4A1 SURF2 SUSD3 SUSD4 SV2B SYK SYN1 SYNE2 SYNGR4 SYPL2 SYT1 SYT11 SYT2 SYT7 SYTL3 TAF6 TAGAP TAP1 TAP2 TAPBPL TAS2R5 TASL TBC1D10C TBC1D19 TBC1D2B TBC1D4 TBKBP1 TBX1 TBX15 TBXAS1 TCEA2 TCL1A TCTA TDO2 TEX11 TFAP2B TFAP2D TFCP2L1 TFPI TFR2 TGFBI TGM2 THEM4 THPO THSD4 THSD7B TIAM1 TIFAB TIMD4 TIMP1 TIMP2 TIPARP TIPE2 TKTL1 TLCD1 TLE4 TLL2 TLR10 TLR2 TLR4 TLR6 TLR7 TLR8 TM4SF19 TM6SF1 TM7SF2 TMC4 TMC8 TMED3 TMED6 TMEM101 TMEM106A TMEM106C TMEM107 TMEM116 TMEM119 TMEM129 TMEM154 TMEM156 TMEM17 TMEM25 TMEM26 TMEM38A TMEM41B TMEM51 TMEM53 TMEM54 TMEM61 TMEM63C TMEM68 TMEM71 TMEM86A TMEM9 TMEM92 TMEM97 TMIE TMIGD2 TMOD1 TMPRSS13 TMPRSS4 TMPRSS6 TMSB10 TNC TNF TNFAIP2 TNFAIP3 TNFAIP8 TNFRSF13B TNFRSF13C TNFRSF14 TNFRSF17 TNFRSF18 TNFRSF1B TNFRSF4 TNFRSF9 TNFSF10 TNFSF12 TNFSF13B TNFSF8 TNIP3 TNK1 TNMD TNNT3 TNS3 TOB1 TOMM34 TOMM40L TP53INP1 TP53INP2 TPD52 TPK1 TPP1 TPPP TPSD1 TPTE2 TRAF3 TRAF3IP3 TRAF4 TRAFD1 TRAP1 TRAT1 TREH TREM1 TREM2 TRIM17 TRIM21 TRIM22 TRIM24 TRIM45 TRIM46 TRIM47 TRIM48 TRIM68 TRIM69 TRIM9 TRPM2 TRPV2 TRUB2 TSC22D2 TSHR TSPAN10 TSPAN11 TSPAN32 TSPAN33 TTC12 TTC22 TTC6 TTC8 TTLL1 TTLL11 TTLL12 TTLL7 TTYH2 TUBB2A TUBB6 TUFT1 TULP3 TXK TXNIP TXNL4A TXNL4B TYROBP TYW2 U2AF1L4 UAP1L1 UBASH3A UBD UBE2E2 UBE2J1 UBE2L6 UCKL1 UCN3 UCP2 UGT8 UMODL1 UNC5C UPK2 USP21 USP27X USP40 UTS2 VAMP1 VAMP5 VANGL2 VAV1 VAX2 VMO1 VN1R1 VNN2 VPREB3 VPS37D VPS72 VSIG4 WARS2 WAS WDR17 WDR24 WDR3 WDR31 WDR72 WIPF1 WIPF3 WIPI1 WNK2 WNK3 WNK4 WNT2 WNT4 WT1 XCL1 XPR1 ZAP70 ZBED2 ZBED3 ZBP1 ZBTB12 ZBTB32 ZBTB39 ZBTB7B ZC3HAV1L ZDHHC16 ZDHHC22 ZDHHC9 ZFP3 ZFP36L2 ZFTRAF1 ZMYM1 ZMYND8 ZNF101 ZNF114 ZNF165 ZNF195 ZNF205 ZNF215 ZNF232 ZNF236 ZNF256 ZNF28 ZNF300 ZNF397 ZNF408 ZNF418 ZNF439 ZNF468 ZNF517 ZNF551 ZNF569 ZNF572 ZNF574 ZNF579 ZNF594 ZNF605 ZNF629 ZNF630 ZNF671 ZNF677 ZNF683 ZNF691 ZNF696 ZNF7 ZNF703 ZNF708 ZNF80 ZNHIT2 ZNRF3 ZYX

Column: Table5.XLSX-GSE41271-cyan
Caption: Click here for additional data file
Genes (155): ACTR3 ADI1 ALDH1B1 ALG5 ANXA4 ARFGEF1 ARHGAP12 ARHGAP18 ASCC3 ATP11B ATP11C ATP2B1 AVEN B3GNT5 BMPR2 BNIP3L C1GALT1 C6orf120 CAND1 CAPZA1 CBL CBY1 CCDC43 CDKN1B CLIC4 CLIP1 CNIH4 CSRP2 CTSO CYP51A1 DNAJB4 DNAJC1 DNAJC10 DSG4 ECHDC1 EEIG2 ERGIC2 FAABTP FAM8A1 FCHO2 FGFR1OP2 FNDC3A FRG1 FUT8 FZD6 GAL3ST4 GALNS GJA1 GNA13 GPKOW HCFC2 HDAC2 HDAC4 HECA HIF1A HOXC11 ID4 IER3IP1 IFIT5 IFT74 IL1R1 IMPA1 IQGAP1 JAZF1 KIF21A KLF5 KLHL2 KTN1 LAPTM4A LSM6 MBNL2 MEGF9 MLF1 MORC4 MOSPD1 MRPL16 MRPL19 MRPL47 MTDH MTMR6 MYO10 NAB1 NFIL3 NLK NNT NOC4L NQO2 NUDCD1 NXT2 OSBPL11 PAPSS1 PDGFC PERP PHF23 PHLDB2 PIK3CA PIK3R3 PNPLA8 POP4 PPM1D PPP1R12A PPP3CA PRCP PRKCI PRPS2 PSIP1 PTPRG RAB33B RABGAP1L RAD1 RANBP9 RAP1B RBBP7 RILP RIN2 RLF RNF138 RRN3 SACM1L SAR1A SEMA3C SERINC1 SFPQ SGCB SHOC2 SLC38A6 SLC39A10 SNN SNX24 SP4 SSR3 SUCLG2 TBC1D9 TIMM8A TIMM8B TLR1 TUBD1 TUBG2 UAP1 UBE2H UBE4A UHRF2 USP25 VPS37A VRK2 WSB2 YAP1 YES1 YWHAG ZDHHC2 ZNF12 ZNF181 ZNF227 ZNF318 ZNF680

Column: Table5.XLSX-GSE41271-darked
Caption: Click here for additional data file
Genes (52): ABCB6 ABCC2 ABHD2 ABHD4 ADH1C AKR1B10 AKR1C2 AKR1C3 ALDH3A1 ALDH3B2 AMBP CA12 CABYR CARD14 CBR1 CBR3 CYP4F11 CYP4F3 DDIT4L EGF EID3 EPN3 FA2H FBXW10 FZD10 G6PD GCLM GPX2 GSR HAVCR1 KIAA0319 MAP2 NQO1 NUDT12 OSGIN1 PANX2 PGD PNLIPRP3 PPEF1 PPP2R2C PRDX1 S100P SHC1 SLC6A6 SLC7A11 SLCO1B3 SQSTM1 SRXN1 TALDO1 TXNRD1 UCHL1 UGDH

Column: Table5.XLSX-GSE41271-green
Caption: Click here for additional data file
Genes (832): AASDH ABCA10 ABCB10 ABCE1 ABHD14A ABHD3 ABTB3 ACBD6 ACD ACO1 ACP6 ACSL4 ACTRT1 ACVR1 ADAMTS10 ADAMTS14 ADAMTS15 ADAMTS16 ADAMTS17 ADAMTS19 ADAMTS3 ADAMTS4 ADAMTSL5 ADCK2 ADD2 ADISSP ADRA2C AEBP2 AHRR AKAP1 AKAP11 AKT3 ALAS2 ALDH5A1 ALG6 ALOXE3 AMDHD1 AMFR AMMECR1 AMN AMOTL2 AMPD3 ANG ANKMY2 ANKRD10 ANKRD12 ANKRD50 ANKRD7 ANKS1A AOC2 APC APCS APH1B APOBEC3D AR ARHGAP27 ARHGAP5 ARID5B ARL3 ARMC7 ARMCX2 ARRDC4 ARV1 ARX ASMTL ASZ1 ATAD3C ATF7IP ATG9B ATP10D ATP1A1 ATP2B4 ATP4B ATP8A2 ATP8B2 ATXN7 AVPR2 B4GALT1 BAMBI BAZ1A BBX BCS1L BDKRB1 BIRC6 BIVM BNIP2 BOP1 BPNT1 BRIP1 BRPF3 BTBD9 BTNL3 BTNL8 C11orf16 C11orf65 C14orf39 C19orf25 C1QL3 C1RL C1orf210 C20orf141 C6orf118 C8orf34 C8orf58 CA14 CACNA1B CACNB2 CACNB4 CADPS CALB1 CAMSAP1 CAP2 CASQ1 CBFA2T3 CBR4 CCDC6 CCL4 CCNL1 CCR2 CCR4 CCRL2 CD177 CD300LB CD47 CDR2 CDSN CEACAM1 CEACAM19 CEACAM4 CEBPE CEP350 CES3 CETN3 CFHR2 CFI CFL2 CGRRF1 CHCHD4 CHCT1 CHD1 CHML CHMP2B CHRNA3 CHRNA6 CHRNB1 CHRNE CIB2 CLC CLCN3 CLDN16 CLEC2L CLN5 CLU CNIH2 CNKSR3 CNOT3 CNTN6 CNTNAP4 COG6 COL23A1 COMMD4 COQ10A COQ3 COX6C CPAP CPEB2 CPEB4 CPNE8 CPT2 CREB3L2 CRISP3 CRLF2 CRTAM CRYGN CRYL1 CTDSP2 CUL5 CYB561D2 CYLC2 CYP17A1 CYP2A13 CYP2C19 CYP2J2 CYP2U1 CYP3A4 DAAM1 DAB1 DAG1 DCBLD2 DCP2 DDAH1 DDX28 DDX54 DEFA5 DEGS1 DERL1 DGKI DHFR DHRS7 DHRS7B DHX34 DLG2 DLL1 DLX4 DNAH5 DNAJB5 DNAJB9 DNAJC3 DNAJC6 DNASE1L2 DOCK1 DPPA5 DPY19L1 DPY19L4 DPYSL5 DRC8 DUS4L DUSP16 EDARADD EDEM1 EDEM3 EFHD1 EFNA5 EHBP1 EI24 ELF1 ELOVL5 EMID1 ENPP1 ENTPD4 EPB41 EPGN EPHA7 EPHX2 EPM2AIP1 EPS8 EPS8L2 ERBB4 EREG ERRFI1 FABP1 FAM120C FAM9B FBXL18 FBXO34 FCGR3A FECH FGF1 FIBCD1 FLT1 FNBP1L FOLH1 FOXE1 FOXK1 FOXL1 FOXN1 FOXP3 FRRS1 FTHL17 FUT4 FZD7 GABRB2 GALNT12 GATA6 GATAD2B GDAP2 GDF6 GFER GJC1 GLCE GLP2R GNAT3 GNE GP1BA GPHN GPR108 GPR15 GPR17 GPRASP1 GPS2 GRIK3 GRIN2A GRIN2D GTF3C5 GTPBP10 GTPBP2 GUCA1A HAAO HACE1 HACL2 HCN4 HELZ HERC1 HERC6 HES1 HFE HGF HIC1 HIF3A HIRIP3 HMGCR HMX2 HNF4A HOOK3 HOXA1 HOXB6 HOXD9 HPR HPS6 HPSE2 HRG HRH1 HS3ST3B1 HS6ST1 HSD17B12 HSDL1 HSDL2 HSPA1L HTATSF1 HTR3C IBSP IER5 IFITM5 IFT80 IGFBPL1 IGHMBP2 IGSF1 IL12RB2 IL18BP IL26 IL5RA ILDR1 IMPDH1 INPP5B IPMK IQGAP3 IQSEC3 IRF2BP2 IRS4 ITGA7 IVL JAKMIP1 JARID2 JMJD1C JOSD1 KCND3 KCNE2 KCNJ10 KCNQ4 KCNV1 KCTD16 KHDRBS2 KIAA1217 KIAA1671 KIAA1755 KIDINS220 KIF13A KIF19 KIF24 KIFC3 KIT KLC3 KLHDC7A KLHL11 KLHL14 KLHL20 KLHL26 KNG1 KREMEN2 KRTAP3-1 KRTAP5-1 LACTB2 LAMB3 LAMP1 LANCL2 LANCL3 LDHAL6A LDHD LDLRAD2 LEPROTL1 LHFPL3 LHX1 LHX6 LHX9 LIG4 LILRA1 LILRA4 LIMD1 LIMS3 LIPE LMBRD1 LNPEP LNX2 LONRF1 LOXL2 LPA LRAT LRIG1 LRP12 LRP6 LRPAP1 LRRCC1 LUZP2 LZTFL1 MAGEH1 MAGEL2 MALT1 MANBA MAP1LC3C MASP1 MATN2 MBIP MCCC1 MCF2L MDC1 MDM2 MED31 MEGF10 METTL1 METTL3 MGAT5B MGST2 MIA2 MLC1 MOAP1 MON2 MPG MRPL52 MTAP MTMR4 MTR MTRF1 MTRR MYBL2 MYLIP MYO1B MYO1D MYOC MYOCD MYOT NAGLU NAP1L2 NAV1 NCDN NCOA7 NDRG4 NDST1 NDST4 NEDD9 NEGR1 NEK10 NETO1 NFIA NGDN NGLY1 NHLH2 NHS NIPBL NKIRAS1 NKX2-3 NKX2-8 NNAT NOS1 NOX1 NPNT NPY1R NR1H4 NR1I2 NR2E1 NR6A1 NSDHL NTN1 NTSR1 NUDT10 NUP107 NUP205 OIT3 OLFM1 OMG OPN1SW OPRK1 OR1J4 OR52N2 OR5P3 OSBPL10 OTOS OXR1 P2RX4 P2RX5 P2RY12 P2RY2 PADI1 PAK3 PALM PALMD PAPPA2 PARP8 PARVA PARVB PAX1 PAXIP1 PBOV1 PCBP3 PCCA PCDH8 PCDHA11 PCDHB11 PCDHB6 PCDHGA6 PCDHGA7 PCDHGB2 PCDHGB3 PCDHGB7 PCDHGC3 PCGF3 PCMTD2 PCSK6 PCYOX1 PDHX PDIK1L PDLIM5 PDZRN4 PELI1 PELI2 PEX14 PEX19 PF4V1 PGAP1 PGBD1 PIAS1 PITPNM3 PIWIL2 PLA2G2F PLA2G4D PLA2G4E PLEKHA1 PLK1 PLXDC1 PNLDC1 POLA1 PON2 POU2F3 POU3F2 PPARD PPIC PPM1L PPP3CC PPWD1 PREP PRIMA1 PRKAA1 PRKAB2 PRKCG PRKCQ PRMT2IP PRPSAP2 PRTG PRTN3 PSEN2 PSG6 PTBP2 PTPN6 PTPRK PTPRM PTPRQ PTPRR PTPRS PUS7 PYGM PYGO1 QSER1 RAB11FIP2 RAB21 RAB9A RABEPK RALBP1 RALGPS1 RARG RASGRP4 RCOR3 RFWD3 RFX3 RGS6 RIGI RIMS1 RIMS4 RNASE10 RNF128 RNF141 RNF157 RNF167 RNF170 RNF180 RNF44 RNPEP ROM1 RP1 RPS6KA6 RSPO2 RTN4RL2 S100A1 S100B SAGE1 SALL2 SALL3 SASH1 SDC3 SEMA4F SEMA6B SFMBT1 SH3BP4 SH3TC2 SHOX2 SIGLEC12 SIGLEC6 SIPA1L3 SIRT1 SIT1 SIX3 SKI SLC12A2 SLC12A4 SLC12A7 SLC13A3 SLC14A1 SLC16A1 SLC16A10 SLC16A11 SLC17A5 SLC19A2 SLC1A1 SLC22A15 SLC23A1 SLC25A25 SLC25A36 SLC27A4 SLC35A1 SLC35A5 SLC35C1 SLC35E3 SLC35F2 SLC35F5 SLC37A1 SLC4A4 SLC61A1 SLC6A2 SLC7A3 SLCO6A1 SLFN5 SLITRK3 SLK SLPI SMAD5 SMARCAD1 SMG1 SMPD3 SNRPE SNX16 SORCS3 SORL1 SPACA3 SPACA4 SPEN SPESP1 SPMAP2 SPMIP4 SPRED3 SPRY2 SREBF2 SRM SSX5 ST7 ST8SIA6 STAC2 STAM STIM1 STRN3 STX10 STXBP3 STXBP5 SUMF1 SUPT3H SUSD1 SUV39H2 SWAP70 SYCE1 SYNGR2 SYT3 TACR1 TAF4 TAF7 TANC1 TAS2R43 TBC1D16 TBL1Y TBX10 TBX18 TBX20 TBX5 TCEAL5 TCIRG1 TCP11L2 TEAD1 TFEC TGDS TGM5 TIGD2 TIGD3 TIGD5 TIGD7 TIMM50 TJP1 TM2D2 TM7SF3 TMBIM4 TMED1 TMEM106B TMEM109 TMEM42 TMEM43 TMEM65 TMOD2 TMPRSS11E TNFRSF10A TNFRSF10C TNFRSF10D TNFRSF8 TNIK TNK2 TNN TNXB TOPBP1 TP53BP1 TP53I3 TPH1 TRAM1 TREML2 TRHDE TRIM2 TRIM56 TRIP11 TRIT1 TRPA1 TRPM7 TSEN2 TSPAN31 TSPAN5 TTC16 TTC32 TTC7B TTLL9 TTN TUBGCP5 TWIST2 TXLNB TXNRD2 UBQLN2 UNC13A UNC13C USP10 USP34 USP37 USP38 USP45 USP46 USP47 USPL1 UTP14C UXS1 VGLL1 VGLL2 VPS36 WASF2 WASF3 WDR35 WDR36 WFDC12 WIF1 WNK1 WNT16 WNT5A WRN WWC2 XAGE2 XCR1 XG XKR9 XPO4 XYLT1 YARS2 YOD1 YTHDC2 ZBTB1 ZBTB3 ZCRB1 ZFAND2A ZFP37 ZMPSTE24 ZNF134 ZNF138 ZNF141 ZNF154 ZNF175 ZNF208 ZNF235 ZNF250 ZNF30 ZNF319 ZNF329 ZNF331 ZNF35 ZNF404 ZNF426 ZNF429 ZNF440 ZNF45 ZNF480 ZNF492 ZNF502 ZNF528 ZNF587 ZNF596 ZNF597 ZNF614 ZNF615 ZNF662 ZNF675 ZNF714 ZNF718 ZPBP2 ZPLD1 ZYG11A
